Gene lists read by software from the paper's tables and supplementary files (Rummagene). Names were converted to human gene symbols, whatever the organism studied; row order is not kept.

Genes (57): A2M, AHNAK, AHNAK2, AHSG, ALB, ANK1, APOA1, APOA2, APOA4, APOB, APOC3, APOE, APOL1, C1R, C1S, C3, C4B, C4BPA, C5, C8A, C8B, C9, CFH, CLU, COL1A1, COL1A2, DNAH2, DNAH3, DST, EPB41, F2, F5, FGA, FGB, FGG, FLNA, FN1, GC, HRG, HSPG2, IGLL5, LPA, MYBPC2, ORM1, ORM2, PLEC, PLG, PON1, SERPINA1, SERPINC1, SERPIND1, SERPINF1, SERPINF2, SERPING1, TLN1, TTN, VTN
Column: ao5c03123_si_001.xlsx-S5_STRING_analysis-Leu_AuNP; ao5c03123_si_001.xlsx-S5_STRING_analysis-Unnamed_4

Genes (38): A2M, AHNAK, AHSG, ALB, ANK1, ANK2, APOA1, APOA4, APOB, APOC3, APOE, APOL1, C1R, C1S, C3, C4B, C5, C6, C8A, C8B, CLU, COL1A1, DNAH2, DST, F2, FGA, FGB, FGG, FLNA, FN1, HRG, KANK1, KLHL25, MYBPC2, MYH6, NEB, PLG, SART1
Column: ao5c03123_si_001.xlsx-S5_STRING_analysis-Iso_Leu_AuNP

Genes (48): AHNAK2, ALB, ANK2, ANK3, APOA1, APOA4, APOB, APOC3, APOE, APOL1, C1S, C4B, C4BPA, C5, C6, C8A, C8B, C9, CFH, CLU, COL5A2, DNAH3, F5, FGA, FGB, FGG, FN1, GC, IGLL5, ITPR3, LPA, MYH9, ORM1, ORM2, PLEC, PLG, PON1, SERPINA1, SERPINC1, SERPIND1, SERPINF1, SERPINF2, SERPING1, SRRM2, TLN1, TTN, VTN, ZSWIM8
Column: ao5c03123_si_001.xlsx-S5_STRING_analysis-Unnamed_9

Paper: PMC12461424
